Paper: PMC9888665
Gene lists read by software from the paper's tables and supplementary files (Rummagene). Names were converted to human gene symbols, whatever the organism studied; row order is not kept.

Column: Table1.XLSX-Sheet1-Gene_symbol
Caption: Click here for additional data file
Genes (6): ACSL5 ATF4 CBS CDO1 SCD SLC3A2

Column: Table3.XLSX-Sheet1-Gene_symbol
Caption: Click here for additional data file
Genes (833): ABCA8 ABI3BP ACACB ACER3 ACKR1 ACOT7 ACP5 ACSL5 ACTN2 ACTN3 ADA2 ADAMTS4 ADAP2 ADARB1 ADCY4 ADD1 ADGRF5 ADH1A ADIRF ADORA2B AEBP1 AGPAT5 AHCY AHSP AIF1 AKR1C3 ALAD ALAS2 ALOX5 ALOX5AP AMT AMY1C ANGPTL2 ANGPTL4 ANKRD35 ANPEP AP1S1 APBB1IP APLNR APOBEC2 APOC1 APOD APOE APOL3 APOLD1 AQP1 AQP9 ARG1 ARHGAP15 ARHGAP25 ARHGAP30 ARHGAP4 ARHGAP9 ARHGDIB ARHGEF3 ASNS ASPSCR1 ATAD2 ATF4 ATP1A2 ATP8B4 AURKA AURKB AZU1 B4GALNT1 BAIAP2L1 BCAR3 BCAS4 BCAT1 BCL6 BDNF BEX4 BGLAP BGN BIN2 BMP4 BMP7 BOP1 BPI BTG2 BTK BUB1 C11orf96 C1QA C1QB C1QC C1QTNF5 C1S C1orf162 C1orf53 C1orf54 C5AR1 CA1 CA2 CA3 CA4 CADM1 CALHM6 CALM1 CAMP CAPN3 CASQ1 CASQ2 CAT CAVIN2 CBS CBX2 CCDC85C CCDC9B CCL4 CCL8 CCNB1IP1 CCNB2 CCNO CD14 CD163 CD209 CD24 CD247 CD248 CD33 CD36 CD37 CD48 CD59 CD70 CD74 CD79A CD84 CD86 CD93 CDC20 CDC42EP5 CDCA7 CDH2 CDH5 CDK1 CDK4 CDKN2A CDO1 CEACAM1 CEACAM6 CEACAM8 CEBPA CEBPD CELF2 CENPN CEP55 CERT1 CFD CFH CFLAR CHAD CHI3L2 CIDEA CILP CKM CKMT2 CKS2 CLC CLDN5 CLEC12A CLEC2D CLEC3B CLEC4A CLK1 CMKLR1 CMYA5 CNIH1 CNN3 COCH COL17A1 COL2A1 COL4A1 COL8A1 COMMD10 COMP COQ8A CORO1A COX6A2 COX7A1 CPA3 CPEB4 CPXM2 CRIP1 CRISPLD2 CRYAB CSF1R CST3 CST7 CTHRC1 CTSE CTSG CTSK CTSV CTXN1 CXCL12 CXCL14 CXCL16 CXCR4 CYBA CYBB CYBRD1 CYGB CYP1B1 CYTH4 CYTL1 CYYR1 DCN DDIT4L DEFA1B DEFA4 DENND2A DEPP1 DES DHCR7 DHRS1 DHRS9 DIO2 DKK3 DLC1 DLL3 DLX1 DNAJA4 DNASE1L3 DOCK2 DPT DUSP1 DUSP23 E2F7 EBF1 EBF3 ECRG4 EDNRA EEF1AKMT3 EGR1 EIF3A ELANE ELOVL5 EMP1 ENDOD1 ENG ENO3 EPB42 EPHA2 EVI2B F12 F13A1 FABP4 FADS1 FAM107B FAM13A FAM241B FAXDC2 FBXO7 FCER1A FCER1G FCGR2A FCGR3B FCGRT FCN1 FDFT1 FERMT3 FES FEZ1 FGD3 FGL2 FGR FHDC1 FHL1 FKBP5 FLOT2 FMO2 FMO3 FMOD FNBP1L FOLR2 FOLR3 FOS FOSB FOXA2 FOXC1 FOXD1 FOXF1 FOXF2 FOXO3B FOXO4 FPR1 FRZB FSCN1 FZD4 G0S2 GALC GAS1 GCA GGH GIMAP4 GIMAP5 GIMAP6 GIMAP7 GIMAP8 GJA1 GJA4 GLDN GLRB GMFG GNA15 GP9 GPAM GPD1 GPIHBP1 GPM6B GPSM3 GPT2 GPX1 GPX3 GPX8 GSDME GSN GUCY1A1 GYPA GYPB GYPC GYPE GZMA GZMK H1-2 H2BC5 HAVCR2 HBA1 HBB HBD HBG1 HBG2 HBQ1 HCK HCLS1 HCST HDAC2 HEBP2 HK3 HMBS HNMT HOXA9 HOXB2 HOXB5 HOXB7 HOXB8 HOXB9 HOXC4 HOXC6 HP HS3ST3A1 HSPB2 HSPB6 HTRA1 HYAL1 ICAM2 ICAM3 IFI27 IFI30 IFI44L IFIT1B IFITM2 IFNGR1 IGF1R IGF2 IGF2BP3 IGFBP4 IGFBP7 IGSF6 IKZF1 IL18RAP IL4R IL6ST INHBE INPP5D IQGAP3 IRAK3 IRF8 IRF9 IRS2 ISL1 ISLR ITGA2B ITGAM ITPKA ITPRIP JAG1 JAML JCHAIN JPH3 JSRP1 KAT2B KCNG1 KCTD12 KDELR2 KDM5D KEL KIF20A KIF2C KLF1 KLF2 KLF6 KLHL41 KPNA2 KRT18 KRT80 LAMA4 LAPTM4B LAPTM5 LARP6 LBP LCN2 LCP1 LCP2 LDB2 LDHB LDOC1 LEP LEPR LHFPL6 LHX2 LILRA2 LILRB3 LIPE LMNB2 LMOD3 LPAR6 LPL LST1 LTBP2 LTF LXN LY86 LYL1 LYPD6B LYST LYVE1 LYZ MAD2L1 MAD2L2 MAOA MAP2K3 MAPK13 MB MBP MCEMP1 MCTS1 MED10 MED30 MEDAG MEPE MEX3B MFNG MGP MIF MIX23 MLKL MMP13 MMP9 MMRN1 MNDA MORF4L1 MPO MPP1 MPZL2 MRGBP MRPL13 MRPL14 MRPL9 MRPS21 MS4A3 MS4A6A MS4A7 MSH6 MSMO1 MTFR1 MTHFD1L MTHFD2 MTRR MTURN MTX2 MXRA5 MYBPC1 MYBPC2 MYH1 MYH11 MYH2 MYH7 MYL1 MYL11 MYL12A MYL2 MYOC MYOM1 MYOT MYOZ1 MYOZ3 NARS1 NCKAP1L NCOR2 NDN NDRG2 NDUFB9 NEB NETO2 NFE2 NFE2L3 NFIA NFIB NFKBIA NINJ2 NKG7 NME2 NNAT NPL NPTN NR2F6 NR4A3 NRAP NTAQ1 NTF3 NTRK2 NUDT14 NUDT5 NXN OAS2 OMD OSM OSTF1 P2RY8 P4HA1 P4HA2 PADI4 PARM1 PARVG PBK PCK2 PCLAF PCNA PDE7B PDGFRB PDK4 PDP1 PECAM1 PERP PFDN6 PFN2 PGAM2 PGLYRP1 PHF11 PHGDH PHKG1 PIGQ PIGT PIK3IP1 PIK3R1 PIMREG PIP4K2C PIR PLAAT3 PLAC9 PLBD1 PLCL2 PLEK PLIN1 PLIN2 PLPP1 PLPP3 PLVAP PNMA2 PNP PNPLA7 PODN PODXL2 PPARG PPBP PPIAL4A PPP1R3C PPP2R5A PPP3CB PPP6R2 PPT1 PRAME PRG2 PRG4 PRKCA PRKCB PRKCD PRKCH PRKDC PRKRA PROS1 PRRX1 PRSS35 PRTN3 PSAT1 PSMA6 PSMG1 PSPH PTGER4 PTGES3 PTGIS PTGS1 PTK7 PTPN6 PTPRE PYCARD PYCR1 PYGM RAB20 RAB27B RAC2 RADX RAE1 RASAL3 RASD1 RASGRP3 RASIP1 RASSF2 RBIS RBP4 RBP7 RCN2 RDH10 RDH11 RDH5 REC8 RENBP RERGL RETN RGL4 RGS1 RGS18 RGS5 RHAG RHD RHPN2 RNASET2 RND3 RPL10A RPL23 RPL39L RPL3L RPL7 RPLP0 RPLP1 RPN2 RPS21 RPS23 RPS27 RPS28 RSL24D1 RTRAF S100A10 S100A8 S100A9 S100P S1PR3 SCD SCRG1 SDHAF3 SELENBP1 SELENOP SELENOW SELL SERF1B SESN1 SFRP4 SH2B3 SH2D3C SH3BP4 SHMT2 SHROOM3 SIDT2 SINHCAF SIRPA SLA SLC11A1 SLC15A3 SLC22A16 SLC25A23 SLC25A37 SLC29A4 SLC2A3 SLC2A5 SLC35B2 SLC35F2 SLC38A1 SLC38A2 SLC38A5 SLC3A2 SLC44A2 SLC4A1 SLC7A2 SLCO2A1 SLCO2B1 SLIT2 SLN SNCA SNORC SNRK SNRPA1 SNRPF SNTB1 SORBS1 SORBS2 SOX4 SPARCL1 SPDL1 SPEG SPINT2 SPN SPOCK2 SPON1 SPP1 SPRY1 SPTA1 SREBF2 SRGN SRL STAB1 STARD8 STAT5A STIL STOM STRADB STXBP2 SULF1 SUMO2 SVIL TAGLN TAGLN2 TANGO2 TBC1D10C TBXAS1 TCAP TCF4 TCIRG1 TCN1 TCP1 TEK TENT5C TESC TF TFAP2A TFF3 TGFBR2 TGFBR3 TGM2 THBS4 THRSP TIMP4 TM9SF2 TMED7 TMEM140 TMEM14A TMEM158 TMEM54 TMEM71 TMEM97 TMOD4 TMSB15A TMSB15B TNFRSF12A TNFRSF14 TNFRSF1B TNFSF10 TNFSF13B TNMD TNNC1 TNNC2 TNNI2 TNNT3 TNS1 TOMM34 TPM2 TPP1 TPST1 TRA2B TRAK2 TRIB3 TRIM10 TRIM22 TRIP13 TRPV2 TSC22D3 TSEN15 TSFM TSPAN3 TSPAN7 TTN TUBA1A TUBB1 TUBB2B TUFT1 TUSC3 TYMS TYROBP UAP1 UBA7 UBAC1 UBE2E1 UBE2V2 UCHL1 UCP2 UGCG ULBP1 UQCRHL USP1 VAMP5 VAMP8 VNN2 VSIG4 VWF WAS WDR54 WLS XAF1 XIRP2 XK XRCC6 YAP1 YARS1 YES1 YIPF4 YPEL3 ZBTB16 ZBTB20 ZFP36 ZFP64 ZIC2
